Paper: PMC9647491
Gene lists read by software from the paper's tables and supplementary files (Rummagene). Names were converted to human gene symbols, whatever the organism studied; row order is not kept.

Column: main.nxml--m
Caption: design, key protocols/methods, and materials of m6A regulators in regulating ncRNAs as shown in **Table 4**  Study design, key protocols/methods, and materials of m6A regulators in regulating ncRNAsHNRNPA2B1ALKBH5METTL3YTHDF1FTOIGF2BP2
Genes (6): ALKBH5 FTO HNRNPA2B1 IGF2BP2 METTL3 YTHDF1

Column: main.nxml--Genes
Genes (10): ACLY AKT1 APC EGR1 GLS2 HK2 HSD17B11 MMP13 MYC PKM
